Paper: PMC9120926 (part 1 of 4)
Gene lists read by software from the paper's tables and supplementary files (Rummagene). Names were converted to human gene symbols, whatever the organism studied; row order is not kept.

Column: Table_8.XLSX-hsa-mir-16-Target
Caption: miRNAs. We found target genes for 8 common miRNAs by searching the miRtarbase database (**Supplementary Table 8**)  Target genes corresponding to shared miRNAs  Click here for additional data file
Genes (2301): SWAP70, METAP2, TBX1, RPS6KA3, TM7SF3, EIF5, CLUH, BPIFB4, ARHGAP12, VWA5B1, HSDL2, MSL3, TAOK1, MAPK3, PLAGL1, KITLG, IER2, HOXD13, STK38, ADRA2B, DIXDC1, MRAS, LYPLAL1, GEMIN4, FASN, PDF, NOP53, SEMA6D, SYPL1, SELENOS, PABIR1, IFRD2, CSHL1, PLEKHN1, PAGR1, SERINC5, UBE2Q2, RGS5, LYNX1, LATS1, CHERP, UBXN2B, RAB15, HSPA8, SBF1, FDXR, PVR, PDPR, SYT11, EIF2S3, LYST, C1orf56, GRPEL2, NECTIN2, PPP6C, PAFAH1B2, RP1L1, ZSCAN9, KIF14, PEX14, CACNA2D1, GTPBP1, ESRRA, DDX41, CCNE1, SULT1B1, ZNF559, PAK1IP1, RPL6, WDR33, PSMC2, FAM229B, RARS1, ATP10B, CYB561, ACTR1A, POLR3A, VPS41, TTC1, TIA1, CABIN1, FTL, MICU1, KCNS2, DHX36, PHLDA3, KPNA2, PNPO, SLITRK4, FAM219A, ECPAS, ZNF362, OTULIN, VMP1, RABAC1, SNX15, PUM1, HGH1, NPR3, DUSP3, FGF18, OTUD3, HCFC2, APLNR, JADE1, PTPRT, TSPYL2, DEDD, LIMA1, PNISR, TGIF2, CDIN1, SLFN13, TSC1, ACTR2, EIF4E, OSBPL3, TRMT1, ATF7, GNL3L, LRRFIP2, ILF3, NCAPG, TES, LANCL1, CTDSP1, ONECUT2, KCTD7, TFAP2A, CARM1, SRPK1, HYAL3, ZNRF1, RRP15, TOB2, DCAF7, CDADC1, EGLN2, MRPS30, MINK1, TMED7, CHP1, GANAB, HNF1A, MMD, H2BC12, FCF1, RCC1L, SLC19A1, KATNAL1, L2HGDH, PNN, ZBTB2, BMS1, IRGQ, LAMB1, ZZEF1, MRPS10, ADGRL1, ZNF445, B3GAT3, CLEC2D, ERLIN2, MED15, MAP3K4, NCOR2, GRB2, EPC1, AMER1, PAFAH2, NEMF, RCL1, NUS1, SMYD4, RHOT1, XKR8, APP, CAMSAP1, KCNG3, DNAJB1, NARS1, CASK, UBE2C, CDV3, EIF4G1, RAB21, KCNN4, RNF138, CXorf38, UTP4, POP4, CAMK2G, MKX, KATNB1, PTPN3, KLHL15, HYOU1, TPI1, PID1, ZNF638, SGCD, KIF5B, CDCA8, KIF2C, BCCIP, DOLPP1, EPHB2, DNAJC1, CBX6, SCRN1, POLB, KLC4, RTL8C, LY75-CD302, WIPF1, ANP32E, LMTK3, RAB11FIP2, PNRC2, AK9, RTCB, ABHD10, ELL2, TIMP3, MKNK1, MBD3, SUSD6, PLS1, FGF7, SACM1L, ATP5MC3, MCL1, PDAP1, SEC61A1, LGI4, SNRPA1, PRNP, CCDC28A, RNF41, CDC14B, NDUFAF4, HSD17B8, TP53, YIPF2, FOXRED1, NKX3-1, LDOC1, CNNM2, ANAPC13, NEURL4, DHX35, PSMB2, ZNRF2, SNTB2, MSANTD4, KDSR, POLDIP2, NR6A1, RRAGC, TFRC, SMPD1, SLC9A1, MAP3K7, NOLC1, CCT6B, PCNA, H3-3B, TOX4, GLP2R, YWHAQ, WASF2, ZCCHC3, COASY, BTN3A3, CACNB1, GLT1D1, KRTAP4-4, TNFRSF10A, PHKA1, ATP6V0B, FNTA, DNAJC16, AGO4, GBP5, THAP2, RUNDC3B, ODF2L, QKI, BCL9L, DISP3, PHIP, NSUN2, PHYHIP, BTF3, PRELID3B, ZNF71, RBM7, EMC6, YBX3, H4C2, IPO9, COPS2, AKAP12, IRAK3, CHAC1, AKAP13, EFNB2, C1orf21, SENP5, SLCO3A1, GCC1, NCKAP1, LARP4, LIG4, NUFIP2, RNMT, GNAL, TACO1, UBE2D3, RPL30, SLC29A1, DCTN5, DNAJB4, LONRF2, CYP27B1, ACAA1, TASP1, RFT1, PURA, KLC2, CYBRD1, RHOF, RPL13, GLB1L3, FGF1, CPNE8, MIER2, TARBP2, DHX37, UQCC3, DUSP14, MRPL10, ITGB5, PSMD12, KLHL40, GGA3, SPEN, PLCXD2, CRIM1, ATP2A2, CDS2, ATP6V0E1, DHTKD1, RANGAP1, ADAMTSL1, CTDSPL, CAMSAP3, TXNIP, VCL, PEDS1-UBE2V1, BTN3A1, XPO4, SH3TC2, PPP1R12B, FKBP1A, VPS45, ADGRL2, MAP4K2, PI4K2B, SEH1L, TKT, ARL6IP1, NUDCD3, ZNF460, ZNF652, SETD6, ATP6V1C2, EXT1, DUSP19, ADAD2, KLHL3, ARPC5L, PRKAR2A, TMEM109, DOCK9, MYO1C, CTSC, PARM1, HOXC8, SZRD1, WEE1, NACC1, NR1I2, AHCYL1, TEX15, TXLNG, MBTPS2, RUBCN, NOP14, SON, PTPA, SERF2, KPNA6, SUPT16H, MRPL35, FRS2, DNAJC2, ZBTB33, ATP5F1A, PTPRJ, RPL12, KLHL34, BTBD2, ZNF367, RAN, CHMP1A, ADAMTS6, LCOR, ROGDI, ABCF2, ARIH1, COXFA4, EIF4G3, SLC25A6, BRK1, BCL7A, HM13, CPAP, POLR3D, RPL10, NAA10, PELO, SLC35F6, SALL1, TEX261, BHLHE40, KPNA1, TRAM1, OSGEPL1, MXD4, ZFYVE1, THAP7, IL36RN, TMEM126A, HELZ, PWWP2A, GAA, RIF1, BAZ1B, CSRNP1, ZNF275, ACTB, RAB3IP, AFF4, MAPRE1, RPL27A, MRPS31, IPO5, RABGAP1, FGFR1, THAP6, MYC, LOXL2, UTP14A, FBXO17, ZNF134, ZGLP1, TTLL5, ABCF3, TOMM34, AACS, CUL4A, CLCN6, TTC38, NAV2, SPAG7, DDN, CDC20, ZNF304, PAPOLG, FAM32A, ATP13A3, RFK, ZNF585B, ELP3, LMO7, GABPA, MANBAL, ATP6V1B2, PTRHD1, RPL14, RNF168, SSRP1, UFSP2, C11orf24, SLC30A1, CCDC85C, INO80D, FERMT1, TSHZ2, SLC35A4, EFTUD2, EPHA2, ZFHX3, BTAF1, SNX6, MYO5B, RPL4, AP3D1, ZDHHC14, PSME4, SEC61A2, TBPL1, ADAMTS1, UBE2Q1, PARVA, SPPL2A, MYO5C, TNRC6B, MRPS14, TLL1, LSM11, USP53, TMED3, CDC123, KIF1B, NHSL1, NOC4L, CENPF, KIAA0319L, GPS1, TEAD1, NCS1, DPYSL2, PAFAH1B1, ORC4, B4GALT1, ATP5MK, EIF3M, NT5DC2, EEF1G, OTUD7B, TRAM2, ARHGDIA, MAVS, NUP160, DNAAF9, DYNLL2, CKAP5, ASPH, WDR7, SMARCD2, TNRC18, HEATR1, GALC, FCRL5, ZW10, FAM89A, TXNL1, ANKRD13B, MMACHC, ZNF384, NACA, RIPOR3, STARD13, ATXN1L, USP46, SUPT5H, EMCN, PPP2R1A, TFPI2, SKAP2, BCAS2, EIF3CL, MRM3, AOPEP, HSPA9, SREK1, SMDT1, CDKN1A, CCDC80, COA7, FIBIN, TRAP1, KBTBD4, WDR82, KMT2A, NARS2, SUN1, PLEKHB2, CADM1, ENAH, ABCB7, PDHX, CLTB, KIF5C, RPS5, DNAJC10, MCU, GEMIN5, RRP9, NFIC, WNT4, TCP1, OSCAR, GRB10, GNG12, MYO5A, ASPNAT, UTP3, MRPS18A, AVL9, GNPNAT1, PPT1, CALU, EIF2B2, GPAM, UBE2E3, IVNS1ABP, AP3M1, MIGA1, SLC39A9, PLEKHA1, PEX19, GBA1, TMEM154, DSP, UGT8, TIMM17A, CRK, ASH1L, ZNF620, SYNRG, BSG, TENT4A, WDTC1, IRAK1BP1, NCAPD2, SGMS2, LAMTOR5, MAPKAPK2, CDK5RAP1, PRIMPOL, NUDT3, HEATR3, ZNF831, DDX31, AGPAT5, CD274, ENTPD1, FRYL, ZNF449, PHF19, TM9SF3, GPR157, SLIRP, RPS3, ANKRD36, CA8, CREB3L2, OPRM1, SLC27A4, NCOA4, TOR1A, SPATA2L, MORN4, HSPE1-MOB4, BYSL, FECH, PPP1R11, MORF4L1, MLLT11, TMEM184B, ELAC2, HSPA5, OSCP1, ZNF280D, FZD6, AP2B1, PPIG, IL33, ADSS2, UBE2K, ZNF827, ENY2, ACSL4, SPTLC1, CLIP2, CTDSP2, UTP23, SCAF4, ZNF626, NBR1, COPS7B, ALDH3B1, SH3BP5, ZNF280C, METTL4, EIF3K, ALDH1A2, PISD, NOL4L, ST3GAL1, CHD2, CMTM6, GCLC, HNRNPA1, SESN1, KIF5A, EARS2, CAAP1, CD180, DNAAF10, MAP2K3, CMPK1, MBD4, IRF4, RAB40B, MPPED1, FAT2, PANX1, COP1, ZNF662, MOCS1, RPLP1, DHX8, TSC22D2, ARCN1, AFG3L2, MSL1, ACAD9, VPS26C, PIK3IP1, CBX4, PDCD11, SESN2, PDCD6IP, TADA2B, SLC6A4, FBXL20, MOV10, RTN4, TNFSF9, GPATCH4, PSPH, WT1, CPEB3, ILRUN, ZDHHC16, HSPA1A, GPAA1, STEAP2, ARC, DHX30, WWP1, AHR, SH3BP4, DMTF1, ZNF207, CAMKK2, RTN3, MEGF8, DUSP26, TVP23B, ACOT8, RPS4X, PTRH1, BET1L, RBMS2, SLC39A14, LUZP1, MYLK, GAS7, RGP1, SERPINE2, INTS5, SENP6, TGFBI, PRSS21, RPS3A, NDUFA9, APMAP, PHACTR4, PHEX, SOCS2, POLR2E, EDC3, CCNQ, CCDC14, SFXN5, PELI2, EIF5B, PABIR2, AIFM2, FASTKD2, ARNT, WDCP, STX17, ACSS2, E2F7, BCL2L11, IMPDH2, LYAR, MRPS23, IPO11, EGFR, MMP25, GFM1, DZIP1, DROSHA, EPM2AIP1, GOLGA4, AQP12B, GABARAPL1, ETFRF1, CAPZA2, ECHDC1, CAPRIN1, GALNT1, LITAF, SLC46A1, ZRANB1, ZMAT3, IFRD1, USP25, RABGGTB, PPIP5K2, CARD19, PSAT1, SPRED1, CARD10, ZBTB5, TOMM20, SPCS3, SRPRA, CCN2, UBFD1, LYPD2, CLCN7, RSL1D1, PIP4K2B, NUCB1, CRHBP, ABCC6, LPIN3, ANKRD17, MLF2, PIGA, KANSL3, NMD3, SMPD4, TNFAIP2, TRAF5, RAD51C, IP6K1, ARMCX2, SBNO1, DENR, ELK4, MAP3K3, PSMB5, SCARB1, DOCK5, ZYX, PTAR1, VPS33B, RIOK3, ARHGAP10, TRMO, LAMTOR4, TMEM138, FNBP1, SLC25A39, MRPL21, WBP11, SLC25A32, SOX5, RPRD1B, ARHGAP20, DOCK11, HERC6, PPM1E, AK4, CNOT7, HMGA1, PLA2G15, SEC22C, RASEF, HIGD1A, RARB, GORASP2, NFATC2IP, CRYZL1, MRPL3, WAPL, CBFA2T3, MAP7, UNG, ARHGAP35, EEF2, SNX16, TMEM117, SLC7A1, TMEM245, HDLBP, ASXL1, COA6, TMBIM6, LRIF1, TFPI, IRS4, NXPH2, RUNX1, UXT, AKR1B10, RNF44, XKR7, RAB12, AKAP11, POU6F1, TSPAN14, ARG2, CBX5, H2AX, PRPSAP1, CMTM4, SETDB2, MED12, PPIH, ARL11, TUBB4B, DEF8, MPDZ, SCN8A, PGD, SEC24B, RAB30, SLC4A2, SLC35B3, ZFHX4, RNF149, GPN1, GOLGA5, RBM15B, OS9, RIOX2, HSPH1, SLC22A23, ARL1, RBM28, RNH1, ADK, MTHFD2, LMAN2L, ANKMY1, FEM1C, PHLDB2, FBXO33, ZNF99, POMZP3, REL, SRP72, PTGS2, STRAP, POPDC1, ZCCHC2, NXPH3, LAMP2, FSCN2, WDR43, MRRF, IDH3A, BDNF, GTF2H1, CHPT1, TRMT10C, SART1, ATG9A, NOMO3, SMAP2, ZBTB34, TMEM268, CFAP45, YTHDC1, RAB10, CSNK1E, PTPDC1, CRAMP1, SKI, CCPG1, RREB1, PRDM4, RAB3GAP1, RNASEL, ARFRP1, TGOLN2, JMY, PTGFRN, ZER1, MCRIP1, BZW1, CHURC1-FNTB, PGP, SURF4, HOXA10, CPNE1, PKD1, TSPAN6, VKORC1, WDR26, RUNX1T1, SCAMP4, SMURF2, ELOVL1, LSG1, FBXO3, ENTREP3, TK2, RECK, POM121, ATXN7L3B, PGLYRP1, EFNB1, AUP1, LSM10, SH3GLB1, WDR18, HARS1, COL4A2, MTHFR, CIB1, AMPD1, LURAP1L, NALF2, MMP3, FNTB, NOL11, MALSU1, RALGAPB, NUP50, ERG28, UGT2B4, CYB561A3, VIM, SLC1A5, DNAJC24, ANPEP, NAPEPLD, ALDH2, SETD1B, OGDH, CA12, KDM2A, ACOX1, CRISPLD2, KPNA3, PSME3IP1, SIRT4, CPSF7, SLC4A1AP, LAMTOR2, GOSR1, DMRT2, SNPH, SLC25A29, COQ3, MTHFD1L, CCT3, ASB1, RTL10, FDFT1, CNKSR3, TUBA1A, KCNJ12, HSPBP1, MRPL40, TET3, RAD50, TMEM168, VTI1B, GPN3, HACE1, YIPF4, JARID2, CHFR, LMF2, PLAUR, NAPG, PIK3R1, PDLIM5, RPL21, DLST, CLIP4, SERBP1, TTC39B, EIF1, ACTR3B, PEX13, CFL2, U2SURP, FGF2, TNPO1, PLAG1, PTPN18, PMS1, PLK1, SH3BGRL2, FOXK1, COL4A1, SF3B3, FABP7, SRSF11, TXN2, UBTD2, HIPK2, NSF, KDR, RTF1, IBTK, BRCA1, TDRD3, SLC12A2, SEC11A, XPC, PRRC2B, VMA21, SUCLA2, CCNF, ISLR, TM4SF1, SLC35B2, TEP1, VPS4A, OIP5, MPC1, MED24, SLC25A22, ZRANB2, SSU72, IL16, TRIM66, USP7, TMEM174, RNF217, RSPO3, ZNRD2, SNRPC, RBFA, GOLGA3, WSB1, QPRT, MTMR3, GFPT1, PRR12, ABCC4, PLSCR4, ITSN2, ADORA3, PXMP4, OMA1, GNAI3, LIMD1, FGFR4, LIN7C, OTUB1, GRAMD2B, PHLPP2, SND1, STRADB, MARF1, SLC2A3, SNX29, OGT, XPNPEP3, XPO7, REXO1, IGF2R, HOXA3, TM9SF2, ZBTB24, PCK2, CDK17, RS1, SYNE1, CCDC86, UBE2S, CTAGE1, LUC7L, B3GNT2, BEX3, LYSET, VAMP8, NLN, NR4A1, MLXIP, SGK1, ZNF180, CBX2, EIF2S2, TMEM67, CIAPIN1, GPR180, ETNK1, DCAF17, LRPPRC, CREG1, WNT5A, RCOR1, UBP1, RPS6, GOLPH3L, COQ8A, SPTBN2, TIGAR, RNF144B, AGK, NMT1, USP48, FYRD1, SOCS5, ACTMAP, ATP8A2, EIF3C, PCGF5, MAPK9, IGSF1, SLC38A5, LRP10, GSTM4, EXD2, DLC1, STK35, SHOC2, IFT74, TMPRSS5, DNAJA1, MATR3, ARHGAP32, MIDEAS, EDC4, SLC11A2, DHX38, PACSIN3, HMGN1, PPM1D, NIBAN2, RPSA, LY86, TBL3, RRP36, CDK2, ASGR2, YOD1, HNRNPA1L2, PDXK, HPF1, RPL31, NPRL3, ASNS, AXIN2, EML4, SECISBP2, PON2, C17orf75, SPON2, GRWD1, SCAMP5, ZFP28, ZNF501, ITPR2, SYNGR3, RPL36, VAMP7, KLF14, CHMP4B, TUBA1C, TFCP2L1, PPP4R3B, MERTK, AURKB, LRIG2, CTNND1, YJU2, POLE4, YBX1, AAAS, SRSF1, RAB23, IQGAP3, HMGXB3, TBC1D9, ABHD2, ZBTB40, RAPH1, SLC16A3, PRKAA1, ATP5F1C, C1QTNF5, RPS12, RAD23B, ANKRD33B, PAQR3, TCFL5, RACGAP1, CHMP3, ALDH18A1, SLC19A2, EIF4B, SNX9, TMEM167B, AMMECR1L, LAMTOR1, VASN, TUBGCP2, QSOX2, MICOS10, GORASP1, YIF1B, BDH2, SLC6A14, USP31, ITPR1, SLC25A19, PKN2, BMF, FLNA, WNT5B, USP9X, GALNT3, RPL9, FASTKD4, HNRNPDL, BID, EIF2B5, RELT, GIGYF1, TUBB3, EIF4G2, FBXW7, SLC7A5, MCFD2, TNFRSF19, CD2AP, ZNF749, BTBD9, PCDHGB4, CDK1, SGK3, CTDP1, NRP1, PDK4, UAP1L1, FLNB, PEAK1, CERT1, LAMC1, CEP55, MICU2, AHCYL2, CDIPT, UBE4A, CFAP92, KCNC4, INSL4, USP8, ATG14, NARF, KCNJ11, TECPR2, ALKAL2, F2, GALNT7, PAK2, RPL3, ANAPC16, CALM1, TTC14, MCRIP2, PLEKHA5, ZNRF3, ODAPH, HOXA9, SYNJ1, SMURF1, ARHGAP22, DDX54, AKIRIN1, KIF3B, GSG1, DEMA1, COPS5, PIGM, NLE1, NEO1, CEBPG, ARRDC4, SLC38A1, NOTCH2, SRP68, ZNF644, LUC7L3, PPP6R3, FRK, CNN3, PIP4P2, AHNAK2, PRR13, BAG6, HDHD2, PPIF, GALM, BTG2, CCNT2, TPM3, EIF3F, RNF6, HNRNPA2B1, CSGALNACT1, PAIP2B, ACTG1, DNAJC18, BAP1, VWA5B2, MED11, ATG13, GATC, BNC2, CLU, TSR1, ADAR, PSKH1, RAB11FIP5, SEMA4C, H1-2, RASSF2, PRICKLE2, MLLT6, GABARAP, NFATC3, EZH1, UBE3C, THRAP3, PNP, ATOX1, CCT4, SPEG, DPP8, RRP12, TP53INP1, SMNDC1, CDC25A, NAMPT, CBS, FAM217B, HMBOX1, NIPAL3, EIF3H, MRPL1, NT5DC1, KIN, NEGR1, MIX23, MNT, PDE3B, CST9, IL15, CYP26B1, RLIM, WDR3, PDCD4, SOX6, DLD, MTM1, ERAP1, CSRNP2, FBXO21, MRPS35, TRMT9B, TMEM161B, CCDC88C, WHR1, KCND3, PA2G4, ZNF431, MAP4, PI4K2A, RAB43, LY6K, SNX12, TMEM41B, TRIM44, WDR75, PNPLA6, SQSTM1, CNTNAP5, RYBP, JADE2, RBM23, RICTOR, RPRD2, PRRC2C, BRWD1, HEYL, SERPINB5, UTP15, YWHAG, TBL1XR1, CDC25B, KCNJ2, MTNAP1, CHMP2B, MGAT4A, ASXL2, FBXW11, ATL2, ELOVL5, SMAD3, HNRNPF, CAST, ZKSCAN4, ATXN1, AP2M1, LSM5, RNF111, MEPCE, TRIM4, AP2A1, KIDINS220, PRKCZ, VAV2, STAU1, RIDA, PLPBP, UBE2H, PIM3, HADH, GNB2, FAT3, DNAJA4, HSPA1B, BLMH, VSNL1, RPS2, TMEM127, EEF2K, YARS2, LRIT1, GPAT4, SMAD7, STXBP3, CHORDC1, TRIM2, POLR2A, DMD, IER3IP1, JAK2, CCDC59, ARL3, SFXN3, ARFGEF2, ARHGAP1, ZBTB44, STK33, SYDE1, TPBG, GOLGA7, CD44, ZNF622, ASB13, WIPI2, RPRD1A, EN2, GNG2, TLK1, CACUL1, CLASP1, MMS19, NISCH, CSDE1, RSBN1, MRPL20, GTF3C2, CTSD, MOB4, AFG2A, ABI2, ZNF518B, CDC42SE2, AGO2, PHKB, EEF1A1, TRANK1, WNT3A, ABCC5, PLD1, DECR1, NCSTN, SNRPB2, NRIP1, ASCC1, SLC39A10, SNX11, POTEF, FAF2, RPS17, RAF1, TSC22D3, DICER1, TAX1BP3, FLCN, E2F2, PDIA6, MIB1, CDKN2A, RETREG3, WDR83OS, SYF2, CCNYL1, TAF13, C2orf42, N4BP1, RPS25, TPM2, RBMS3, TERF2IP, SMARCA4, SNX30, ABCG2, POLDIP3, NIPAL2, KIAA2013, DRD1, CYCS, PCMT1, IARS1, RASSF5, EIF1AX, TMOD1, STON1, DNAJC15, ABL2, KRAS, CD302, PARP14, HAUS2, WNK3, UBE2V1, AMER3, AGRN, BSDC1, FASTKD1, LY6E, NFAT5, TTLL12, GNB1, SUB1, ANKRD39, DEPDC5, OBI1, CREBL2, ATXN2L, BAMBI, RPH3AL, EIF3E, TMEM43, DYRK2, RPS24, NRXN1, LSM14A, BCL11B, LDAH, DAP3, GSR, YAP1, UTP20, RANBP10, DDX21, HDGF, CLCN3, RMDN1, NOB1, PEX12, PSMD11, CRKL, CREBRF, NECAP1, FAM168A, CHIC1, ATAD5, AP3B1, MYB, ISY1, ARMC1, PLRG1, MDN1, GPR55, MRFAP1, FEZ2, ACP2, ITGB8, ARMC12, TIMM10B, SESTD1, UBR3, PTPN14, PREPL, CCND3, PRKCA, PSME3, CPD, NTHL1, SALL2, FNIP1, RAB1A, DESI1, INPP4A, XPOT, THEM4, TIMM22, RNF38, GATAD2A, PABIR3, B2M, SIPA1L2, PTCH1, TM6SF1, SRP19, PAG1, SLC35A1, MACF1, AADAT, XYLT1, POLR1C, RPLP0, PDE7B, HMGA2, SMAD4, GPATCH8, CHEK1, H2AC14, INF2, USB1, RNF144A, POFUT1, EIF2A, KIF2A, TPT1, ELOVL2, EXOC7, CIAO2B, CPT1A, NT5C3A, PRPF8, PPA1, DMPK, COMT, SPTLC3, PSMC1, TAF15, TMEM255A, THBS2, NAV1, ASB6, MOB3C, MPZL1, SNAP47, OCRL, BSPRY, COMMD10, CDK6, SELENOI, RBPJ, NNT, RAB9B, TFB1M, GOT2, AR, NAA15, ILDR2, TNRC6C, NPEPPS, KBTBD2, SPHK2, SPRY4, COX15, IPPK, DNAJC9, INSR, DNAAF5, YEATS2, SPRYD3, SMIM13, TMEM135, APLP2, DPT, RIC1, HSPD1, VAPB, NACC2, NAA60, ERGIC2, PRMT2IP, GTPBP4, PPIL1, PKDCC, NIN, ARL8B, S100A14, RBMS1, TRIM32, NF2, PABPC4L, CDK9, KANK1, ITSN1, TMEM100, ITGB4, FLOT2, ZMYND8, MAP3K14, TNS3, TNPO3, MSH2, ATG4B, CYB5R1, RPL10L, USP3, L1CAM, NUCKS1, FOXL2NB, RPS6KA5, CALR, AIMP1, SUMO3, G3BP2, EPB41L4B, DNTTIP2, MED13, WDR5B, RNPS1, XTBD1, DNAJB5, IL33R, PEDS1, CNP, ITGA2, E2F3, FADS6, SEC24A, TFAP4, TASOR, ADPRH, EOLA2, HARS2, PTK2B, FCHSD2, RBM6, VSIR, ELOA, TMTC3, SMAD5, NOP10, DDX6, PPM1A, TRAK1, PANK1, DIABLO, GABRE, ZHX3, PABPC1L2B, MLLT1, KIF23, SLC25A38, JUN, ZEB2, MRPS25, AGMAT, HSPA4L, CLSPN, PRIM1, TEX19, ZFPL1, MAFK, SETD5, SMAD1, IFNG, AREL1, PRKCD, TCF3, PDCD1, SGTA, AEBP2, PEX16, AP5Z1, PRKAB2, ZNF532, RNF43, CANX, TRAF6, SLF2, LRRC57, CACNB2, EXOC4, SPATA2, MIS12, DYNC1LI2, HNRNPL, WARS1, CAP2, ORAI2, KLHDC10, RAP2C, EIF4EBP2, TSPYL1, ALG2, USP15, BPNT2, PPP2CA, ERBIN, DCAF13, BFAR, PABPC1L2A, NECTIN1, CD300LG, MT-CO1, ZNF70, LGALS8, NEUROD4, CYB561D1, BCL2L2, GDI2, ALKBH3, IL1R1, GSK3B, DKC1, GLRX, TTC31, SLC25A12, EMILIN3, TMEM69, CHD3, LAMTOR3, FOXN3, CPS1, AGER, PHC3, SPOUT1, TRMT13, ZNF704, MKLN1, CUL2, PTPRD, CGGBP1, RPL5, STEAP3, PPAN, HSP90AA1, LARP1, TMED1, SELENON, FAM20B, CASKIN1, LAPTM4B, FBXO41, CNPY3, UBN2, TFAP2C, DCUN1D5, M6PR, STT3B, MYO19, SOWAHC, UGP2, PCYOX1, PLD3, TAF7, TPRG1L, NHLRC3, SAE1, CCND2, BIRC5, ASCC3, PMM1, IGF1R, MATCAP2, AMOT, NUP98, SCAMP3, ZC3HAV1L, ATP6V1E1, POU2F1, BAZ2A, ZNF91, FZD9, SLC36A1, DTD1, TMCC1, XPO5, BMI1, RPS6KB1, TNFRSF10D, TBL1X, YRDC, TUBB2A, IDS, ACTN1, SLC9A2, DNAJA2, ARFGAP2, STIP1, FKBP5, TNIP1, STXBP1, ACVR2A, TAF9, FBXL18, RALGAPA1, CCDC32, FURIN, CLNS1A, HAPSTR1, CSNK1D, KCNIP3, SLC38A2, ATN1, LAMB3, C20orf203, GATAD2B, RCAN3, UFC1, LPP, ARMH4, SLC43A1, ALG3, HK2, DNAJC30, RAPGEF1, DCUN1D4, GNAT1, RAB1B, XPO1, MFN2, TPPP3, YIPF6, MAMSTR, C1orf226, DDX52, CDC42BPA, DIPK1A, GTF3C1, CEP350, ETV1, RBM20, SHISA5, EIF3A, CARD8, STXBP5, HDHD5, CHUK, PRR3, IPO7, SEC14L5, ZC3H12B, AKT3, TBC1D15, STIM1, MIA3, NFKB1, ARL2BP, GOLT1B, ATF6, UGDH, CLTC, IWS1, BTRC, CCNT1, RBBP6, ENTPD7, TNFRSF10B, MRPS2, TBP, RHOV, DCUN1D1, CD226, USP22, SNAP23, IGF1, DYRK3, HAUS3, ENPP4, ARL2, CERK, OTOL1, UTRN, ATP6V1C1, UQCRB, AK2, IKBIP, BACE1, IRS2, AKNA, TELO2, GOLIM4, KRT33B, CCND1, NPC2, ACBD5, UBE2Z, CDC23, PLEKHM2, PPP2R5C, OXNAD1, H2BC21, TBC1D14, CAB39, PHB1, RIMS3, LYPLA2, CDC5L, ARL10, TRPC4AP, FTH1, ABCF1, SLC9A6, MTFR1L, VAT1, SF3A3, TRAF4, ATXN7L3, IGFBP5, CD55, COMMD3-BMI1, MRS2, TLE4, GPRC5A, MAK, MTOR, CNBP, MAFG, SIDT2, GID8, CDC42, CDCA4, TRIM35, XPO6, TIMM13, NOC3L, MPDU1, CDC27, TTF2, POU2AF1, PPIL2, SEC62, CYP2C9, DDX3Y, SLC3A2, AMOTL1, SMIM3, HMOX1, SRGAP1, HSP90B1, CEP63, YWHAH, BRAT1, ASTN2, ZNF267, TCIM, SRPRB, IKZF4, PGM2L1, PAPPA, PSMD9, HTT, VEGFA, POM121C, TNFRSF12A, MRPL12, FSTL1, ZBTB10, GTF3C3, PLPP3, ZFX, PIEZO1, NEURL1B, THYN1, NOMO1, GLT8D1, NBEA, TUBB, CDC37L1, ZC3H11A, IPO4, TBC1D20, PYGB, STX4, TSPAN3, PTCD3, CCNE2, SP1, TOR4A, PDIK1L, BAG4, MTMR4, LONP1, UNC119B, USP42, PPP2R1B, STX1A, CCDC83, RAMAC, PRRG1, PIP4P1, NR2C2, MRC2, DLGAP3, NAA25, DCLK1, NRP2, TIGD3, RYK, PLEC, ZBTB16, CTSO, TKTL1, CPEB2, GSTT2B, NUP155, CCT8, CDC37, YKT6, CAMKV, CLK4, PRKAR1A, CUL3, TRUB2, LDB3, CYLD, EI24, DCAF8, BCL2, ADAMTS5, ZNF598, PLIN4, ENTPD6, RFLNB, SLC25A44, DIP2A, GTPBP8, OSTM1, NOMO2, DDX3X, RIMOC1, RPS27, ACTN4, ZNF791, CXCL10, C6orf47, UBE4B, ARLN, VSTM4, VEZT, UTP25, SDHAF2, FOSL2, ZNF391, SFXN1, TNK1, GTF3C4, MKI67, RNF146, CNOT6L, TBCEL, GPR27, PABPC4, SIK1, FNDC3B, DMAP1, SH3BP2, ZNF691, PDE4D, SAV1, PIM1, SLC38A9, ANKLE2, ATF7IP, CSTPP1, TGFBR3, ULK1, BAIAP2L1, ABL1, TTC17, TBCCD1, DUSP5, HTRA1, DDHD2, PHLDA2, TMEM41A, ABCC1, TMEM87A, NCKAP5L, SLC35E2B

Column: Table_8.XLSX-hsa-mir-23a-Target
Caption: miRNAs. We found target genes for 8 common miRNAs by searching the miRtarbase database (**Supplementary Table 8**)  Target genes corresponding to shared miRNAs  Click here for additional data file
Genes (1222): ANGPT1, ZDHHC21, FIP1L1, FSAF1, PABIR2, CCDC15, ACER3, ZNF680, KLHL28, DICER1, TFRC, DNAJC24, ILDR2, NIPAL3, SKAP2, PRRC2B, USP49, SLC38A2, DIS3L, AMBRA1, NAXD, STRN4, GDAP1, TES, PSMB9, PDE4B, MRE11, IFIT2, EEIG2, NEGR1, UMPS, C20orf144, PDP2, TMED10, PAXBP1, ZNF417, CYFIP2, TIA1, ROBO1, AS3MT, DENND10, PKM, JAZF1, DPP4, CCNT2, NACC1, LITAF, APTX, SRF, GLIPR2, KCTD10, EIF4E3, IMPDH2, TMED5, SHROOM4, GRPEL2, GPR22, GNAI3, RBFA, MSMO1, TUBD1, MORC3, CEP350, CNOT6, GCOM1, THUMPD3, RPUSD4, VAV3, DUSP3, DYNC2LI1, SLC25A36, MCM9, DDX3X, DOCK4, CLMP, MEGF9, CFAP107, TMX3, CSNK1G3, EPAS1, ELOVL4, CCDC28A, PSMC3, FDFT1, NCOA3, XRCC2, FERRY3, NBR1, SLC39A9, AACS, PPP2R5E, RTL10, GFPT1, NEK9, WHAMM, DUSP4, CBLL1, TLR6, RGS17, ZNF268, IPO5, TTC21B, KIF20A, KLF10, DSTYK, MDFIC, NRIP3, ZBED1, PCSK1, RTN3, METAP1, EIF1, HIC1, MSANTD3, CNN2, EML4, ARL6IP1, SP2, DLD, MRS2, STAP1, CMIP, USP53, TIMELESS, HLA-B, TSLIG3A, POM121, UQCRFS1, CSNK1E, RNF141, PIGM, F11, ERO1B, CLIC5, C8orf58, ZNF676, ZNF468, ASNS, PRPF4, CNKSR3, LPIN2, PXDN, ZNF708, CAVIN4, LCOR, KCTD1, G6PC1, GPATCH4, IRF2BP2, PAPOLA, CEP57L1, POLR3A, RING1, AGO3, HMGB2, ARL8B, WASF2, ALDH9A1, SNTG1, ATAT1, UBE3A, FAM3C, CNOT1, ZNF420, GOLT1B, ZNF267, C17orf75, ZNF721, SPTY2D1, H1-6, CAB39L, CBX5, ZCCHC2, GAGE1, KLF12, TEX2, PPARGC1A, ACOX1, SMC5, SPOCK1, TMEM167A, TERF2, LIMS1, HPSE, FAM151B, SACS, ATP5MG, CDK14, TBCA, ATP5MC3, LAMP2, NISCH, MRPS14, GGNBP2, YWHAG, SPATA18, FAS, ZNF195, COX16, IL21R, LZTFL1, LRRC40, AFF4, CSNK1G1, ARNT, TRIM33, MPRIP, CRLS1, HSPA12A, PTAR1, STX3, TSNAX, CABP4, SLC10A6, FAU, CCL8, BRCC3, FITM2, MOG, TTC38, ASH1L, RLIM, PTGFRN, PDXDC1, RNF168, BICD2, CHD4, IL6ST, TSPYL4, RMND5A, DCAF7, ZNF317, ZNF75D, PIAS2, STAMBPL1, ZNF138, CDH1, PNRC1, BRWD1, BSDC1, FNTA, THAP6, ABI1, ALDH5A1, CAMK2N2, SVOP, MC1R, MCU, ZNF626, GMNN, LMNB1, GLO1, SLC30A7, BAZ2A, HSDL2, CNDP1, LPAR1, BCAP29, DENND5A, SEMA6D, BTN3A3, PTPRG, ZBTB10, TPM3, ZBTB1, TMEM128, FKBP4, HSDL1, HDGFL3, SUCO, CENPM, PLA2G12A, DHX15, H2BC26, ROBO2, ZNF716, ABRAXAS1, HLA-C, VPS36, NIPAL2, GATD1, UTP25, HIVEP1, MAP4K4, IL6, CNOT6L, TMEM97, MATR3, WSB2, TOR1AIP1, SNRNP40, FZD5, LRPPRC, AK9, MMGT1, UNC13A, LACTB, SKI, CCDC6, SPIN1, ITGB1, NT5DC3, ADH1B, TUSC2, GID8, GNG12, BLCAP, LRCH1, OXNAD1, HDDC2, ACADSB, NDUFA7, STXBP5, DSTN, UBE2V1, GGA3, RALGAPA2, TFPI, C6orf132, SH3BGR, CSRNP3, FNBP4, TRIM65, ANGPTL3, CD302, FKBP5, NFX1, ZNF319, FBN2, MDM4, RBX1, RCN1, FASTKD1, LSAMP, NEK7, CFDP1, PPP3CA, TMOD2, RNGTT, ZNF655, TBX5, LPP, FFAR4, PBX1, MESD, ALG9, STARD7, SNX19, ADAT1, HCFC1, HOXA1, FOXR2, PAFAH1B3, C1orf216, GNAI1, GGCT, ADAMTS5, HLA-G, ADAM28, FOXP1, SNTB2, ZNF555, CD99, GSR, CSDE1, ZNF761, HAPLN1, POLR3G, ARF6, VPS50, LMAN2, SMARCC1, SYS1, NOTCH2, CAPRIN1, IFT22, MAST4, MRC2, M6PR, CCDC82, HES1, IL13RA1, VAPB, SGK1, CLCN3, PNMA8A, KLHL42, ABHD15, RIDA, MFSD1, VHL, ZIK1, ZNF302, UFM1, CARD8, TMEM64, SNX18, LEPROT, TRAPPC2, SFRP1, ENOSF1, HIPK2, SATB1, IL1RAP, SWAP70, PRDX6, SAMD9, SPRYD7, ELOA, ZNF257, CPLANE1, STX16, DDX28, PAFAH2, EIF2AK1, C5orf15, PTK2, EHHADH, COL5A2, NEK6, PEBP1, NUAK1, ADAM19, WASHC4, ZBTB34, ZNF419, TET2, DHCR24, UBE2D3, TOP1, ZBTB8B, MKX, XRN1, ATP5F1A, PPP2R1B, FECH, NCOA7, SYNPO2, DENND1B, APOOL, TMCC3, ARL1, UBE2V2, RPRD2, SMYD5, WDR31, PTPRQ, SMN1, OBI1, QDPR, ZNF704, SASH1, ZNF117, SMIM8, NEDD4, GATD3, POGLUT1, ANKDD1A, E2F6, CASP7, SMCR8, ARL2BP, WASL, NDUFA5, PTEN, PRRG1, TXNIP, NFKBID, ZBTB40, WNT7B, QSER1, NRP2, TLK1, SMIM15, PIGK, OCIAD2, PRR13, FASTKD5, RSAD2, WDFY1, PPM1L, UBIAD1, APP, SET, USP46, TMEM33, HMGCL, EP400, DDX5, HNRNPUL1, POC1A, SIRAL1, MIA2, EPS15, TMEM248, FRY, HNRNPH3, ZSCAN22, CALCOCO2, ZNF30, PPIC, TOP2B, SNU13, GRK3, GET1, SAR1A, TMED7, NUDT10, SPARC, DIO2, POU4F2, EIF4E, INTS6, SESN2, OGA, TET3, CDIN1, PIK3R3, METTL14, TASOR2, SCAMP2, ZNF550, SYNCRIP, MIB1, RBSN, ERLIN2, HSP90B1, SWT1, ZNF181, FAM227A, RPP14, ADM, CCDC50, BPIFC, NPC1, PPM1A, CLEC2D, ARMC1, PLAGL1, KYAT3, ZBTB24, NIBAN1, MCL1, ABHD6, ZNF624, CPSF2, SLC35G3, PRKD3, HOOK3, OGFOD1, ZNF281, HS2ST1, ATP5MJ, ZZEF1, CPEB2, MRPS34, XPNPEP3, TOB2, CRBN, AK4, SLC35G1, CLDND1, TNFAIP1, ACVR2A, TNFAIP2, CYP51A1, UBL3, LDHA, IKZF2, CPD, ERO1A, ARL10, HIP1R, RRAS2, RNF216, ZNF506, IKZF3, OXSR1, FOXJ3, ERI1, CHTF8, EXT2, MYH1, MAP7, LEMD2, SIRAL2, STAT2, ZDHHC3, CCDC32, NT5C2, RBMS3, MFN1, KDM3B, PEX26, SLC27A4, MTMR9, ENAH, ANKMY2, XYLT1, VCAM1, MYH10, PDE7A, GORAB, HLA-A, TGFBR2, SLC8A1, CCDC93, NUDCD3, IPMK, HES2, EN2, KLF11, CXCL12, PLEKHA8, SH3YL1, FUBP1, FCGBP, PTPN11, TOPBP1, PRR11, ZBTB44, ETV5, CHCHD7, ERG28, STAT5A, SLC1A5, ZNF140, CASP10, MARF1, EIF4EBP2, TPI1, MYH4, PCNP, SUB1, CTR9, KPNA4, CYP20A1, TASOR, DDB1, SLC25A21, SYK, NR1D2, PNPLA3, VPS35, CELF1, SMARCC2, S100A7A, TIFA, RBIS, DCLK3, VTA1, VGLL3, RPS4X, PGBD4, CAMKV, HNRNPU, RNF133, ZNF485, NAV2, CDT1, OXR1, KMT5A, CDV3, EEF2K, SSR1, SIK2, EGLN3, MAT2A, ATF1, NCAPG, SLC16A2, THRB, CHAF1B, NONO, SCN7A, ZNF273, MED7, ATP6V0E2, CACUL1, USP5, SLC6A6, DNAJC3, EXOC5, STX2, NAA38, SERPING1, G3BP2, RFWD3, STIM2, DHTKD1, AZI2, FNBP1L, MTAP, PTPRT, ATE1, CXCL8, CSTF2T, AKT3, SCG5, MYCBP, COMMD8, SELENOI, CLTC, CCT5, HELZ, ATXN10, NCKAP1, SARM1, IRF1, PPP1CB, WEE1, ERC2, RRM2B, BTLA, PDE7B, LBR, CCAR1, TBC1D24, TLN2, CSTF3, EXTL2, MED28, SMAGP, APLP2, MAP1B, PDCD6IP, KITLG, GLYR1, CNST, GBP3, GHITM, ENO2, GPC6, SOD2, ZNF91, FCHO2, FASTKD2, DDX39B, TRIAP1, EFNA5, KLF14, HSPH1, FAM91A1, KLF3, CD109, ZNF682, CCDC25, GDE1, TIMM21, ICA1L, C6orf62, BTBD7, RPS5, NUCKS1, ITPKC, USP34, FBXO10, TANC1, EPM2AIP1, ARMS2, RAI14, ADD3, GPD1L, PPP1R3D, TMEM68, CCN4, IRF2, LYRM7, TGM2, ECHDC1, EDA2R, RPL7L1, FGF1, CPEB4, EPG5, PPM1K, NUP58, SIX1, STT3B, TMEM182, GJD3, NAA15, PSAP, MTCL1, ZNF248, FAM234B, FGF7, MFSD8, TNRC6C, CCL2, TNFRSF10B, PWWP2A, RNF38, LRP5, DIPK1B, DENND5B, SMAD5, ELOVL5, ELOC, PATZ1, SERINC3, JAK1, ELOVL6, NEU1, TRPM7, HYCC2, NCS1, CCNG1, CFL2, DNAJB6, CREBBP, POM121C, NDUFV3, ZNF208, CXCL2, HMG20A, PTPDC1, CHST3, HLA-E, TOR1AIP2, ZBTB43, TMED2, GNA13, RAP1B, ZNF701, ANP32A, ADK, CDCP1, ATP6V1B2, S100PBP, SSRP1, MSH3, PRKAG1, HPGD, SNX1, FLNA, POLR2E, USP9X, ZNF677, SLC4A7, CXADR, TMEM170A, TMTC3, SSBP2, ZNF709, NLK, MDK, SENP5, UBE4A, BTBD3, SNRPC, KIAA1210, PPFIBP1, CYCS, NFE2L2, XPO4, PLAG1, FRAT2, ALG2, SPRY2, TMF1, KIF22, SLC7A11, FBXO47, CADM2, FOXO3, TMEM263, MARCKS, RETREG3, SYNM, ACSS3, HMGCS1, ZNF765, GPC5, ABHD2, SLC35F2, FUT4, ACTN4, TRUB2, LIMK2, ZNF253, OSER1, CAPZA2, SLC4A4, ZNF473, PARVA, OSBPL8, ARFIP1, PRDX3, FNDC3B, GGPS1, TBL2, PTBP3, WBP2NL, PKP4, JKAMP, TXNL4A, SLC6A15, FTO, UHMK1, MYC, COX14, UBE2K, RPSA2, EGLN2, ZNF385A, SLC25A17, NECAB1, ZNF669, SV2B, QTMAN, GPR155, XTBD1, RAB11FIP2, CCDC186, SFXN1, ATXN7L3B, ST7L, ILDR1, ZSCAN2, ANXA2, MC2R, NOL11, CTSC, PPAT, MT2A, POLR2D, ASAP1, PNRC2, AMMECR1, INHBE, ETNK1, RANBP6, ZNF28, PJA2, MTO1, GNB4, ZNF780B, TMEM164, AMER2, MDM2, LAMP1, HM13, EXOC8, MIER1, ZNF578, TMEM135, DEDD, SRPRB, ZSCAN31, IFT54, ZNF347, KLHDC2, SAMD5, AKAP11, GNG2, PURB, SREK1IP1, APAF1, ARSJ, ZFHX4, FMR1, B4GALT5, ADRA2B, ORMDL3, TMEM127, RRAGD, B4GALT1, NEFL, RDX, RELCH, PGRMC2, BMPR1A, TGFBR3, CTPS1, CWC25, SLC7A6, ZHX1, SNX22, RBM26, NAA16, ATG2B, ZBTB2, ZNF521, FANCG, ADAM9, YIPF6, ABCD1, SERINC1, UGGT1, TNRC6A, ZNF451, HDGF, LIN52, PDIA6, CDON, LDAH, AZIN1, H3C2, NUP93, MCTS1, STX6, TRIM58, ZNF254, ZNF732, DCAF17, TAB3, ABI2, PTP4A2, FLCN, SCAF4, JMJD1C, ZNF587, RAB2B, CASK, STK4, C12orf76, ZNF551, TTPAL, ETV1, RNF111, FXR1, TNPO1, SRGAP2, ANKS4B, SMN2, PRKCE, TRPA1, CIAO1, LIG4, HIGD1A, MEF2C, SDCBP, KRR1, ZNF544, WAC, DIPK1A, TFPI2, E2F2, SGPL1, ZNF813, PTPN14, ZBTB9, XIAP, AGTPBP1, SCRG1, ZNF714, USF3, ZNF582, MCOLN3, TARDBP, SDHD, COX20, RNFT2, DCLK1, TACC1, RNF4, BPNT2, APBB1IP, ZNF333, FAM222B, CTNS, EFNB2, GMPS, TNFAIP3, AXL, NOL4L, TCF25, HSD11B1L, ZNF493, ELL2, CACNB2, BCL11A, GNB2, MRPL35, NUP153, TTC33, GOLPH3L, HOXB4, SRSF1, SAMD8, RNF213, BNIP5, SNX30, ADAM17, ZMYND11, SORCS3, UBALD1, FBXO4, RAP2B, AP1S1, DAB2, ADGRL4, TENT5A, TNFAIP8, LIN7C, WDR37, VPS53, RNMT, C17orf58, IL12B, MGAT5, RAB3IP, MAN2B2, MEGF10, NFIA, PRP4K, TRRAP, VRK3, MAP4K3, SLC22A3, MYH2, MTF1, FAM111B, INSIG2, PURA, COL6A3, S1PR3, SLC2A3, INPP5A, ARPP19, ANTXR2, SP1, DNAJC21, NUFIP2, CPED1, ZNF275, GRTP1, TOX, SYT11, GPR107, ZFR, ACTR2, ZNF33A, VMP1, SETD2, IGF2BP1, CTSK, CNOT9, SMIM3, MLXIP, TMEM65, DOT1L, ZNF107, DCP2, SLC2A13, THAP2, YES1, LDHB, KLHL24, BLTP3B, TMEM38B, ZBTB38, FOXK1, NAA50, CIPC, THRAP3, TNFAIP6, FNIP1, FAM229B, PPP1R12A, HIVEP2, HMGN2, ANKRD26, UQCR10, NLGN4X, EIPR1, GPATCH2L, WIPF2, C2orf69, PEDS1-UBE2V1, STS, IL6R, MANBA, LAMTOR1, TXNRD1, ZNF426, AP3B1, RIT1, TRIB1, CEMIP2, TRMT5, ZNF816-ZNF321P, FBN1, UCK1, MCFD2, SYNJ2BP-COX16, SEC22B, PITPNA, ZNF343, DCBLD2, ERBIN, EMSY, RESF1, DNAJC28, SNRPD1, SEC23B, STAU2, MRPL57, CCND1, AGFG1, SRPK2, RAB8B, ASXL1, TIRAP, SLC25A24, TRIM59, SDHAF2, SEC23A, TOMM22, BNIP2, PPP6C, TBC1D22B, MAP7D1, SLC11A2, DIRAS1, LRRC31, CRYZ, ATP2B4, IL7, DDN, C19orf47
